Paper: PMC13728813
Source: Rummagene, which extracts columns of genes from supplementary tables. Genes are given as human symbols even where the study used another organism, and not in the table's order.

Column: PATH-270-507-s001.docx-1-ABCB1
Genes (57): CD274, ETV4, STAT3, DNMT1, FOXP1, ENG, REL, CARD11, ZRSR2, NBN, RAD54L, AXIN1, SOX17, GATA6, PAK1, LATS2, FGF14, INPP4A, CSF1, PHF6, PRKDC, HDAC2, NR4A3, CYP19A1, CDH1, XRCC3, TMEM127, KIT, MUC5B, MCL1, UGT1A1, GSK3B, PXDNL, HSD3B1, ERBB3, SMAD3, ROBO2, PBRM1, PIM1, SDHA, TCF7L1, MRE11, FGFR4, PPP2R1A, SETD2, MGMT, BCL6, FANCF, TPMT, ALOX12B, CEBPA, JAK1, MAP2K1, BRAF, IGF1R, ARID1B, NKX2-1

Column: PATH-270-507-s001.docx-1-ABL1
Genes (56): TCF7L2, ARID2, MIF, GEN1, DNMT3A, KLF4, QKI, HEY1, STAT4, PPP2R2A, SMAD4, HSP90AA1, FGF19, JAK2, BRCA1, INPP4B, FGR, UMPS, RAF1, SF3B1, EP300, XRCC4, FRS2, PLCG2, CASP8, GSTP1, ETV5, IGF2, MSH2, MDC1, SDHAF2, MAP2K2, TRAF3, SOX2, PIK3C2B, AXIN2, NOS2, PRKN, TMPRSS2, CYP2C8, FANCG, CDK12, CD34, PAK3, CHD2, NCOA2, AMER1, ERBB4, PDCD1, BCOR, CSF1R, NRAS, RET, ROS1, MUTYH, LCK

Column: PATH-270-507-s001.docx-1-ABL2
Genes (55): MSH3, SMARCA4, CYP2D6, STAT6, NCOA3, GLI1, ARID5B, PIK3C2G, AXL, CSF3R, ERCC1, PRDM1, TNF, CDK4, DOT1L, CHD4, XRCC5, NOS3, SIK1, FGF23, SOX9, EPAS1, MITF, H1-2, PRSS8, MYB, VEGFA, PAK5, FANCI, RAC1, IKBKE, MAP2K4, SDHB, KLHL6, BCORL1, TENT5C, ETV6, PDCD1LG2, TRAF7, PLK2, RANBP2, BRCA2, MDM2, FUBP1, CBFB, INSR, FH, NRG1, CD44, HSPB1, LGALS3, AP3B1, HGF, JAK3, REV3L

Column: PATH-270-507-s001.docx-1-ABRAXAS1
Genes (56): EPCAM, TNFAIP3, TERT, DAXX, YES1, PIK3C3, PSMD4, NSD1, BRD3, SKP2, EWSR1, CDK6, B2M, MDM4, DPYD, BCR, MKI67, TRRAP, CBL, IP6K1, CHEK1, PMS1, SMARCB1, SDHC, MYC, FGF3, H2BC5, IKZF1, CTCF, RAD21, STK11, SPEN, JUN, VHL, ICOS, LIG4, RPS6KB1, PALB2, FANCL, KMT2A, PDGFB, FUS, MAP3K1, CD74, ERCC2, APC, HIF1A, ASXL1, NCOR1, PRDX1, MSH6, FLCN, GNA11, RARA, RHEB, NOTCH1

Column: PATH-270-507-s001.docx-1-ACVR1B
Genes (56): ERCC3, SLC28A3, EZH2, KMT2B, SUFU, FLT1, PAPPA2, RASA1, FANCM, NEIL1, MED12, LIN28B, NOTCH2, TET1, YWHAE, SDHD, ATM, ICOSLG, PMS2, SPOP, PRDX6, FYN, SMARCD1, HLA-A, PTCH1, BAP1, CHEK2, H3-3A, NTRK1, WRN, BRD4, RHOA, BIRC3, MAP3K13, RPS6KB2, TNFRSF14, CBLB, KDM5A, PIK3CA, IL13, TSC1, RAD50, APC2, CDK8, CTLA4, GNA13, CD79A, DYNC2H1, EPHA3, MLH1, MST1R, DCUN1D1, PDGFRA, FGF4, MYCL, IRF1

Column: PATH-270-507-s001.docx-1-AGO1
Genes (56): MAP3K14, FGF6, PARP1, IL1A, ZBTB2, IDH1, ATR, SMO, NOTCH3, LMO1, MLH3, SLC47A1, PDGFRB, NF1, SEMA3C, PTEN, H3-5, CCN6, CDKN1A, RICTOR, RASAL1, EED, APEX1, KMT2C, SPTA1, MT2A, FAS, RAD51, PIK3CB, WT1, MEF2B, BRIP1, GNAQ, IRF2, TET2, PREX2, HLA-B, ERG, CD79B, F2R, RPTOR, SUZ12, GABRA6, EPHA5, TSC2, KDM5C, FLT3, BLK, TNFRSF18, CIC, DDR1, BARD1, PNRC1, MYCN, NTRK2, CTNNA1

Column: PATH-270-507-s001.docx-1-AKT1
Genes (56): PTGS2, SERPINB3, MTHFR, FGF7, CORO2A, FAT1, NTRK3, CTNNB1, FANCA, RSF1, ERRFI1, PAX3, PDK1, CDKN1B, KDM6A, FLT4, BLM, IDH2, RAD51B, AR, MAPK1, EPHA6, H3C2, ATRX, PRKAA1, MEN1, SLCO1B1, RIPK4, SNCAIP, ZFHX4, DDR2, TSHR, BCL2, NF2, MYD88, BTG1, SYK, GNAS, IL4, POLD1, SRC, XPC, CD80, KMT2D, IRF4, EGFR, GATA1, RB1, NOTCH4, LRP1B, CCND1, TFE3, MMP1, TNFRSF9, HLA-C, PIK3CD

Column: PATH-270-507-s001.docx-1-AKT2
Genes (56): RBM10, GATA2, AURKA, NUP93, PAX5, BCL2L1, ESR1, BTK, MMP7, POLE, GREM1, TOP1, PRKACA, IL6, FGFR1, IFNGR1, PTPN11, EPHA7, ARAF, SERPINB4, RAD51C, CD86, HAMP, DICER1, MAPK3, LYN, PIK3CG, HNF1A, TXNRD2, CCND2, RIT1, RUNX1, MTOR, IRS2, NPM1, MET, PDPK1, MYOD1, SLIT2, FOXA1, FANCC, KDR, CUL3, TAF1, TGFB1, KRAS, NFE2L2, ZNF217, EIF1AX, XPO1, BMP2, CREBBP, CDKN2A, SRSF2, SOCS1, FBXW7

Column: PATH-270-507-s001.docx-1-AKT3
Genes (56): CRKL, GRIN2A, MTRR, ZNF703, IL7R, PRKAR1A, PIK3R1, PTPRD, EPHB1, MPL, TYMS, KEAP1, PAX7, CXCL8, HOXB13, IFNGR2, BCL2L11, TOP2A, LZTR1, NQO1, ITGB2, NUTM1, BMP4, TGFBR2, LAG3, MAPK4, ETS2, SLX4, HAVCR2, XRCC1, RECQL, CDKN2B, FCGR2B, RUNX1T1, SERPINE1, MGA, CCND3, SS18, RAD51D, CDA, GATA3, AURKB, FGFR2, FANCD2, EIF4A2, RNASEL, NAA11, NFKB1, PEG3, POLE4, ARFRP1, TAOK1, C8orf34, FOXL2, SOD2, DIS3

Column: PATH-270-507-s001.docx-1-ALK
Genes (56): CDC73, FGFR3, ARID1A, MAX, MAGI2, HCK, BCL2L2, FANCE, MUC16, PPARG, FOXO1, AUTS2, NR1I2, OXSR1, TBX3, KEL, CCNE1, IGF1, NFKBIA, XRCC2, TIGIT, PRKCI, INHBA, TP53, SMAD2, BMPR1A, GATA4, CRLF2, PAX8, MGME1, SOX10, MPO, RNF43, LATS1, PIK3R2, U2AF1, CYLD, PGR, FGF10, HRAS, CALR, RAD52, DKK3, GRM3, ETV1, EMSY, NAB2, SCN8A, RECQL4, CDKN2C, SETBP1, STAG2, PTTG1, ITGB6, ZNRF3, ERBB2

Column: PATH-270-507-s001.docx-3-ABR
Genes (34): SEC31A, ZCCHC8, FKBP15, GOLGA5, TFE3, DHX15, LSM12, TP73, SLC3A2, CREB5, FAM131B, PPP1R21, RNF213, TACC1, VOPP1, SHTN1, EIF4A2, HNRNPA2B1, PCM1, AHCYL1, TRIM27, MLLT10, AP3B1, SSX1, BTF3L4, NR4A3, RAB3IL1, NAB2, CIDEA, CCDC6, PHLDB3, ATP1B1, NUB1, ESR1

Column: PATH-270-507-s001.docx-3-ACADM
Genes (34): ZMYM2, MORC3, ETV1, SEC61G, PLEKHG6, KIF5B, GOPC, PDE7A, PPP4R3B, CIT, FLI1, TACC2, CTNNA3, ROCK1, DIAPH1, VSTM2A, NUP214, NRAP, C8orf34, ELAVL3, APIP, HSF2BP, ATP6V1D, CCDC91, TPD52L1, AKAP13, SSX2, TFG, SLC43A2, NACC2, RABGAP1L, FBXO28, TRIM33, LSM14A

Column: PATH-270-507-s001.docx-3-ADAMTS16
Genes (34): FN1, TRIM63, TACC3, SEPTIN10, TLCD2, PRDX1, FCHSD1, CLCN6, CACNA2D1, BAG4, EML4, KIT, CD74, ROS1, PMEPA1, GRB10, DUSP6, ETV4, NRBF2, CTRC, IKZF3, MPRIP, TPM1, ZMYM4, PDE9A, NCOA2, OCIAD1, ST7, RAD18, WAC, LUC7L2, AKAP9, APOLD1, SLMAP

Column: PATH-270-507-s001.docx-3-AFAP1
Genes (34): PRKAR1A, RAF1, TPM3, DYNC1I2, FGFR1, PDGFB, TXLNA, SND1, POC1B, STARD3, ALAD, ETV5, SEPTIN14, CDC27, CTTN, CAPZA2, FOXO1, TLE4, NRG1, EPS15, NCOA4, KLC1, ZNF34, GRIPAP1, RPL3, WDCP, MSN, INSL4, OFD1, AR, TANK, LZTFL1, BAIAP2L1, CLDN18

Column: PATH-270-507-s001.docx-3-AFF3
Genes (34): PDGFRA, FGFR1OP2, KLHL7, POF1B, WIPF2, TPM4, PRKAR2A, USP10, SORBS1, BCAN, RTN4RL1, TLE5, ETV6, MAD1L1, ALK, CDK12, TATDN1, CASP7, CUX1, GAB2, OXR1, MYB, IRF2BP2, CLIP1, RANBP2, NFASC, SEPTIN3, ZNF485, NRG2, ERBB2, ARHGEF2, STAT3, GTF2I, DZANK1

Column: PATH-270-507-s001.docx-3-AGAP3
Genes (33): WNK2, AMBRA1, GCGR, CWH43, ARMC10, NRG3, PAN3, PDGFRB, GTF2IRD1, ZNF703, PSMB3, FGFR2, TAX1BP1, PPARG, MYH9, USP8, CLTC, TPR, EEF1G, CAV1, ERBB4, STAT6, NFIB, SPAG17, TMEFF2, BCL2L11, CEP43, SHROOM3, KLK2, EWSR1, RBMS3, JAKMIP1, MAGI3

Column: PATH-270-507-s001.docx-3-AGBL4
Genes (34): STK26, ASPSCR1, CEP72, EZR, TBC1D1, EGFR, XXYLT1, ERC1, AMOT, ZSCAN30, TENT4A, KCTD8, TMEM106B, CYSTM1, SHTN1, SPECC1L, SCP2, BCL2L14, NOL4, GHITM, NSD1, UST, MEF2D, MYO18A, CBR4, GYG1, PSPH, PEAR1, PPFIBP1, CNIH4, RBPMS, TRAF1, LIMA1, FGFR3

Column: PATH-270-507-s001.docx-3-AGGF1
Genes (33): TMEM165, TBC1D2, MYO5A, KDM7A, PTGFRN, F11, GIT2, PPHLN1, AMOTL2, NTRK1, ATF7IP, CBX5, PAPSS1, BICC1, STMN2, SCYL3, CNTRL, PGAP3, LMNA, NOS1AP, HEY1, SQSTM1, TRAF2, FGFR4, REG4, YWHAE, MET, EIF1, CEP85L, ERG, DCTN1, SIL1, VCAN

Column: PATH-270-507-s001.docx-3-AGK
Genes (33): FILIP1, CCAR2, NOTCH2, OGA, CEP89, BORCS5, ZAN, GKAP1, SDC4, VCL, TBL1XR1, SLC12A7, BRAF, RET, ATG7, KIAA1217, PPL, MYRIP, TRAK1, NTRK2, HIP1, PHC3, PAWR, TMPRSS2, DDX21, PWWP2A, STRN, SS18, COL14A1, ERLIN2, ANO3, EIF2AK3, F11R

Column: PATH-270-507-s001.docx-3-AGTRAP
Genes (33): DGCR2, AP1M1, STRN3, MZT1, KIAA1549, CHTOP, FAM114A2, SSBP2, GLOD4, NPM1, TP53, ERP44, PPP1R1B, QKI, CCDC186, PAX8, EIF3L, MKRN1, PHF12, COL16A1, SLC34A2, VIM, RNF130, TRIM24, ATIC, SEC22B, TEAD2, HLA-A, NTRK3, ZC3HAV1, BTBD1, LRRC71, FIP1L1

Column: PATH-270-507-s001.docx-4-A2M
Genes (265): APLNR, BMAL1, CACNA1E, ADA, C1QB, AHCYL1, ABL1, BATF, ACADM, APOA4, BIRC2, ADH4, BTBD1, CA12, ATF7IP, APIP, ANXA1, ADH1A, ATG10, ADH1B, BAG4, AGK, APOA2, ASXL1, APP, BAIAP2L1, BIRC7, APOM, AXIN2, APOC2, ALDOA, ATRX, BRIP1, ATG16L1, CACNA2D4, ARID1B, C7, AHR, ACVR2A, ANKLE2, BMP2, AMH, APBB1, BTF3L4, BCL3, CACNA2D2, AGGF1, ASPG, B2M, APOBEC3B, ATF3, BRD7, BCL2A1, ACVR1B, BAP1, AKT3, BIRC5, ABR, BMI1, AXIN1, ADGRE5, ASNS, ALK, B3GAT1, ASPSCR1, AMBP, BATF3, BAMBI, C1R, AKAP1, BYSL, CACNA1D, C8B, ADGRE2, AXL, AGTRAP, AQP9, APH1B, ASPA, ACTG2, AMMECR1L, APC, ARID5A, BCL2, APOA1, ATP11C, ATP5ME, ABTB2, APPL1, APC2, ATP5F1E, AMOT, ARMC10, ARID2, AMBRA1, AURKA, BAG1, C2, ACTR3B, AFAP1, ACTA2, AICDA, ADORA2A, ACTB, ACAD9, ASPN, ATOX1, BDNF, C8A, ACSF3, C8G, ATP2A2, ANLN, APOL6, ANKRD46, ALAS1, AKT1, ATR, ARHGEF6, API5, ARAF, AGAP3, ATF1, BNIP3, AMER1, BAD, ARMH3, BLM, ATG12, ACTG1, BCL2L1, AURKB, AKR1C3, BNIP3L, ATP1B1, C1QA, BID, C5AR1, AIRE, ACOT12, AREG, ANKRD28, ACY1, ADGRE1, ALKBH2, C1S, C2CD5, BCOR, C4BPA, BRD2, BST1, BAK1, ACAN, BICC1, AKAP9, BRD4, BGN, CACNA1G, C9, ASCL1, ALCAM, ASAP2, C6, BMP5, ADAMTS16, ALKBH3, ACVR1C, APOD, AMOTL2, ANGPTL4, ARID1A, ARNT, BCL6, ADH1C, CACNA1C, AFF3, BCAT1, BUB1, ARF1, BCAN, ADM, BUB1B-PAK6, AFDN, AP1M1, APOB, AGBL4, BRCA1, BBC3, BACH2, ABCB1, BLVRA, ANGPT2, BRCA2, C1QBP, C3, BRD3, BTK, ADAM12, BMP4, BLK, ALOX15B, ACTL6B, BLNK, AP3B1, AKR1C4, ARG1, BAX, AGR2, ASL, ATF4, ANO3, AKAP13, ATF2, BCL6B, AKT2, CACNA2D1, C5, ANP32B, CA2, APOE, BCL11B, C4B, ANGPT1, C3AR1, B4GALT6, ADH6, APOLD1, C8orf34, ARNT2, ACTL6A, APOC3, ATP5F1D, BCL10, BST2, BMP8A, ATG5, ATM, CACNA2D3, BAIAP3, BIRC3, ALAD, BCL2L14, BTLA, ATIC, BCL2L11, CACNB2, ARHGEF2, AR, BMPR1B, CA4, APAF1, BBS1, BRAF, BRIX1, ALDOC, AIF1, BMP6, ARG2, AZGP1, ATG7, ATP6V1D, CACNA1H, ABCF1, BMP7, BCR

Column: PATH-270-507-s001.docx-4-CACNB3
Genes (265): CD9, CD47, CMTM6, CD1C, CD226, CLCN6, CD28, CHTOP, CMKLR1, CCL7, CACNG6, CEP72, CHIT1, CES3, CIITA, CD19, CD53, CD55, CASP7, CARD11, CDK4, CD164, CEBPA, CDKN1A, CCNE2, CNIH4, CCL26, CDH11, CGAS, CCNO, CLTC, CD8A, CCL23, CD70, CD79A, CCNB2, CDKN3, CD59, CASP10, CCND3, CASP9, CLECL1, CCL27, CAPN6, CD101, CDKN2A, CD276, CBLB, CEBPB, CHSY1, CCL14, CLIP1, CAMK1D, CCL28, CDC25B, CCDC186, CAMK2G, CD68, CCR9, CELSR2, COL24A1, COL11A1, CBL, CD14, CKS1B, CDC25A, COL14A1, CCL5, CLEC6A, CAMK2A, CDH1, CLEC4E, CCR1, CNTRL, CCL3, CLEC10A, CD1D, CD1A, CD247, CEP85L, CDCA3, CD27, CD69, CNOT4, CD5, CD1E, CLEC5A, CDK1, CCNA2, CFD, CCL19, CDC6, CD63, CLEC14A, CD8B, CDH5, CCR7, CAMK1G, COL3A1, CALML5, CD79B, CKS2, CACNG1, CCNB3, CCL11, CEP89, CD84, CCR3, CDH17, CENPF, CEACAM1, CD83, CMTM4, CLEC4A, CALML6, CAMK4, CD81, CD3D, CAMK2D, CD209, CD86, CALML4, CHUK, CCR6, CAMK2B, CCL16, CD7, CD34, CAPN2, CFL1, CEACAM8, CCL20, CCNA1, CDKN2B, CD2, CHEK1, CCAR2, CCL21, CCND2, CDC27, CDH2, CIT, CAV1, CEACAM6, CDKN2C, CD48, CLEC7A, CD22, COL2A1, CD24, CCL15, CIDEA, CDX2, CCL25, CACNG4, CD33, COG7, CD244, CD52, CCDC91, CD37, CCDC6, CFP, CD4, COL1A2, CD200, CCR5, CDKN1B, CHRM3, CALM1, CD180, CCDC198, CDKN2D, COL11A2, CCL22, CLU, CD58, CCL3L1, CEP55, CDC20, CAPZA2, CIC, CDC42EP1, CADPS, CDKN1C, CASP3, CDK2, CDC25C, CDC7, CFI, CBLC, CNOT10, CD96, CDH3, CASP12, CD207, CMA1, CCR2, CCL4, COL1A1, CDC14B, CBX5, CLDN18, CAMP, CARD9, CALML3, CD1B, COL27A1, CD38, CD163, CD300A, COL17A1, CD3G, CDK12, CCL2, CD160, CD274, CNTFR, CEP43, CCL13, CDK6, CASP8, CEBPE, CCL18, CASP1, CACNB4, CLCF1, CAMK1, CEACAM3, CDC42, CDC14A, CD80, CD99, CFB, CCNB1, CALM2, CHAD, CCL8, CD46, CLEC4C, CALM3, CNOT2, CDH16, CD44, CCL1, CCNE1, CD40, CHEK2, CCND1, CC2D1B, CCR4, CEACAM5, CD74, CHGA, CBR4, COL16A1, CCL17, CD36, CHI3L1, CCRL2, CKLF, CD40LG, CCL24, CD3E, CD6

Column: PATH-270-507-s001.docx-4-COL4A1
Genes (264): F12, CTAG2, DHX16, ETV7, DUSP8, EPOR, CTAG1B, COL4A3, CTTN, CUL1, DIAPH1, CYB561, DEFB134, E2F5, EIF4A2, DHX15, CREB3L3, E2F1, DUOX2, DPF1, DVL2, CXCL9, DUOX1, DUSP4, ECSIT, EREG, ETS2, DSC3, EDN1, CTNNA2, CTSV, ERG, E2F3, EIF1, E2F2, ERLIN2, DEFB1, COL4A4, EOMES, DDB2, ELOVL6, COX6A1, CXCL2, CX3CL1, CXXC4, CXCL5, CSF1R, DGCR2, CTRC, CSNK1A1, CXCR6, DTX3L, ERP44, CREBBP, EPAS1, CYBB, DLL3, DVL3, EIF3L, CRP, EPHA2, CTNNB1, DDX50, EFNA4, ERCC3, CPEB2, EDC3, ETV6, COL5A1, DUSP2, ELOB, COX4I1, CTSH, EXO1, CREB3, EPS15, CXCR1, EIF2B4, COL5A2, DDIT4, DUSP1, ETS1, DEPTOR, DSP, EGR3, CREB3L4, CWH43, ELAVL4, EFNA5, DUSP10, ENG, ERO1A, CXCR4, CXADR, F11, CTSG, DAPK3, DTX1, ENTPD1, CREB1, EFNA2, EIF5AL1, DGLUCY, EPCAM, CUX1, CTSC, CYP17A1, EPO, ELOC, CSNK1A1L, CXCL1, CYSTM1, ESR1, CYP4A11, CTCFL, DIPK2B, CSF1, CPA3, DNMT1, DST, CTBP1, CRKL, ELMO1, DLL1, CTSL, CYFIP2, COMP, ERC1, ENO1, EYA1, CXCR2, EIF4EBP1, CXCL8, EZR, DGAT2, CT45A1, CREB3L2, CORO1A, DUSP5, DUSP6, DAPK2, ETV5, ERCC1, EBI3, DYNC1I2, CXCL14, DPF3, DDIT3, CYLD, CYP4A22, DDX21, COX6B1, DLL4, DVL1, CXCR5, EPS8L3, ETV4, CSF3R, DKK2, CREB3L1, ETHE1, CTNNA1, CR1, EIF2AK2, EEF1G, DTX4, ERCC5, F11R, EFNA3, DAXX, ESR2, EGR2, DLK1, EGR1, CRK, CYCS, ERN2, DCTN1, DZANK1, CUL2, ELK1, ERBB4, CTNNA3, DIO2, CXCR3, DOCK9, COL6A6, DKK1, DNAJC14, E2F4, CTSW, EML4, DCC, RIGI, CRLF2, CXCL11, CXCL13, ELAVL3, CPSF7, CSF3, CST2, ERCC2, COX11, COL6A3, CYP8B1, DPP4, F13A1, CTBP2, CXCL16, DKK4, CXCL10, CXCL12, EVA1A, ERCC6, EP300, CR2, EGFR, DACH2, CYP1B1, EFNA1, CTLA4, DTX3, EGF, COL4A5, DLX2, DNMT3A, CYP2D6, CXCL6, CUL3, EIF2AK3, CREB5, DCSTAMP, CRABP2, ETV1, EHHADH, EZH2, DMBT1, ENDOG, COX5B, COL4A2, CYP19A1, CSF2RB, CRTAM, EMX2, CTAGE1, DIO1, DAB2, EPM2AIP1, COL4A6, CXCL3, CTSS, COLEC12, DDX43, EGLN1, CXXC5, ELANE, ERCC4, EGLN2, CX3CR1, EWSR1, EGLN3, DDB1, DAPK1, CSF2

Column: PATH-270-507-s001.docx-4-F2RL1
Genes (264): FOXA2, FZD9, FGF13, GDF6, GOT1, GAGE12F, FABP4, HDAC5, FANCF, HDC, HAMP, FLG, FOXA1, FAM167A, FKBP15, FZD10, FCN1, GPM6B, GFAP, FANCD2, FGF1, GDF15, HACD2, FOSL1, GBP2, GRIPAP1, HDAC1, HDAC11, FZD4, FASLG, GHR, GSTA1, FYN, GOPC, GRB2, FGF5, GADD45G, GAPDH, GATA1, FOXO4, FCGR3A, GNA11, FHIT, FABP1, FBXW7, FGF18, GSTA4, GTF2IRD1, FCGR1A, FST, FGF14, FYB1, GPC4, GPI, FGFR2, FANCA, GBP4, FLT4, FGF8, FOXO3, FAM114A2, GAGE12I, GZMH, GPS1, FAS, FAM131B, H3-5, GJB6, FANCL, GPR3, H3C2, FCER1A, GNLY, HELLS, GLIS3, FGF2, FGF23, GPX3, FBXO28, FN1, FGF19, FCGR3B, GREM1, FGF3, GABPA, FLCN, FLT1, H3C8, FH, GADD45A, GUSB, GZMB, FCGR2A, FANCC, HDAC6, FGFR1OP2, FZD8, FGF11, GSTM3, GNG4, FPR3, FCHSD1, HDAC4, HERC6, GAB2, FOLH1, FOXE1, GLUL, FGF21, FGF4, GNAS, GLI3, GLI2, FOXM1, GLUD1, GATA3, GNG7, GSTM5, GAGE10, HBEGF, FANCE, GEMIN4, GIMAP6, GRB10, GPR18, GNAQ, FANCG, H2AX, GAGE2A, FOXL2, GHITM, FRAT2, FGF9, FCRL2, GADD45B, FLT3, GSTM2, GSTA2, FGFR4, GSTT2B, GPX1, GNG12, FIP1L1, FUT5, GRIA3, FAU, FCRLA, GSTO2, GRIN2B, GATA2, FCAR, FUT7, FGF6, FZD6, FCGRT, HAVCR2, FOXC1, FZD5, GABRB2, GSN, FPR1, GSTM1, FGF20, GNL3, FBP1, GCG, FGF12, FAM124B, GAS1, FLNC, FADD, GCGR, GOLGA5, FLI1, FCF1, GSTP1, FOXG1, GNGT1, GAB1, FOXO1, HDAC2, GRB7, GPT, GPATCH3, GZMA, HCK, GTF3C1, GZMK, GNA14, FRAT1, GPX4, GADL1, GRIN1, GIT2, GLI1, GJA1, FCER1G, FZD1, FLT3LG, GTPBP4, FOXJ1, GSTA3, GIMAP4, HBB, GOT2, FGFR3, FCER2, GZMM, FLNA, GLS, FCHO1, GRAP2, FGF10, FILIP1, FSTL3, GAGE2E, G6PD, GTF2H3, FAP, FZD3, GBP1, H3C10, H3-3A, GSTM4, FOXP3, FZD7, GPSM3, FAAP24, FUT4, FANCB, GSTA5, GYG1, FUBP1, FGFR1, HDAC3, FUT8, FGF17, FAM13C, GAGE12J, FOS, GRIN2A, GSK3B, GSTT1, FGF16, GKAP1, FCGR2B, FGF22, GLOD4, FEN1, GTF2I, FZD2, GSTO1, GADD45GIP1, FPR2, FEZ1, GAGE2C, FGF7, GAGE13, FLNB, GMIP, HDAC10, GSTT2, GPR160, GAGE1

Column: PATH-270-507-s001.docx-4-HES1
Genes (264): ITK, HTR3A, HES5, IL27, IFIH1, HLA-DRB5, IL1R2, IL13RA2, IL22RA2, IL18R1, IFITM2, IRAK2, IGLL1, KCNIP3, HFM1, HK2, IFNA7, JUNB, HOXD11, IL12RB2, IFNG, IL18, HOXA10, HMGN5, IDH1, JAKMIP1, IGF2, IL12A, HLA-DOB, ISG15, IL22RA1, IGSF6, HNRNPL, IL22, ITGA7, IRF7, IL1RN, ILF3, IRF4, IKZF3, IL3RA, HOXC10, IFIT1, ITGA2, IKBKG, IL15, HMOX1, HLA-B, ICAM4, IL36R, IFNAR1, IRF5, HMGA1, HMGB1, IL21, JAK3, IFI35, IL6, HIF1A, JUP, HHIP, IRAK1, ITGB1, IGF2R, IKZF2, IL32, IGFBP2, IKBKB, INHBA, IL23A, IL10RA, ITPK1, IFNAR2, IDO2, IL6R, HGD, IRF2BP2, KDELR2, IL33, ITCH, ID3, KCNJ11, HK1, JAK1, HIP1, HSD11B1, ITGB8, ITGAE, IL4R, HMGA2, HLA-E, IKZF4, IL4, IL25, HLA-DQA2, ITGAV, IL12B, HLA-G, HSPB1, IFI27, IL3, INSL4, ICAM2, ITGB2, HGF, ITGAL, KCNN4, HLA-DRB4, IL1A, IFI16, IKBKE, HLA-F, IL13RA1, IKZF1, IFI6, IL26, IFNL2, HPGD, HHEX, JADE1, IL23R, IL7R, ITGA9, KDM7A, IL17RB, ITGA4, IRAK4, IFNGR2, HOXA9, ITGAX, ISL1, IL9, HEYL, IRF1, ID2, ITGA2B, IFNB1, IFITM1, IHH, IL20RA, ICAM3, HSPA2, ITGB6, ILK, IL1B, IL11, IFNA17, INPP5D, IL12RB1, KAT2B, IGF1R, IL17RA, HNRNPA2B1, ITGA1, IRF8, IFI44L, KCNAB1, HLA-DPA1, IL13, IL5, INS, IL1RAPL2, HSP90AA1, ING4, IDO1, HEY2, HSP90B1, IL1RAP, IRF9, IL21R, HSPA6, ITGA8, IFNA8, IL20RB, HSPA1A, IGF1, ITGA3, IL2RA, HYDIN, IRGM, KCTD8, HLA-DRB1, KDM5C, IL34, HLF, INHBB, IL10, IL11RA, HLA-DRA, ICOSLG, HMBS, IL6ST, HLA-DRB3, IL33R, JAML, HSF2BP, IFIT3, ID4, KATNAL2, HRAS, IFNA2, IL2RB, JCHAIN, IL7, HLA-C, ITGB7, HLA-DQB1, IDH2, HLA-A, IRAK3, HLA-DQB2, INSRR, JAG2, IL2RG, JUN, HLA-DMA, HSDL2, IFNA1, HPRT1, IL24, ITGA6, IL17A, ITGB4, KBTBD8, HLA-DPB1, HLA-DOA, IL18RAP, IRF2, IBSP, IER3, IL19, IL17B, ITGAM, ICOS, JAM3, HSP90AB1, IL16, IL5RA, IFIT2, IL1R1, HSD17B8, ITGB3, ICAM1, IL15RA, ITGA5, IRF3, JAK2, IFNL1, ICAM5, IGFBP7, ID1, ISG20, HLA-DMB, IRS1, KDM6A, IL17F, IL2, IFNGR1, HEY1, JAG1, HOXA11, HNF1A, IGFBP3, HLA-DQA1

Column: PATH-270-507-s001.docx-4-KDR
Genes (265): LY86, MCAM, KRT17, MECOM, MAP2K2, KRT10, MAPK8IP2, LRP6, MAPK8IP1, MPO, LAMB1, LRRC32, MGP, MITF, MAP2K6, BORCS5, LLGL1, KIR3DL3, KRT18, MGST1, KEAP1, MAP3K20, LAIR2, MAP3K5, LDHB, L1CAM, KRAS, LTA, MAPKAPK2, MR1, LILRA5, KRT6C, MPL, LEFTY2, LCP1, MLF1, MAPK14, MMP7, MICB, MSH6, LTB, LIG1, LOXL2, LAMP3, KLRD1, MMP11, MAPK3, LEFTY1, KIAA1217, LIMA1, LAMB3, LCOR, MAF, MIA, LY6E, LEF1, KMT2C, LUM, LHX3, LTK, CIMAP2, KMT2D, MS4A6A, MPPED1, MADCAM1, MAP2K4, LAMP1, KRT20, LAMA3, LAMP2, LYZ, MEN1, KIR2DL2, KLRK1, LRRC71, MAGI3, MCL1, LYN, OGA, MRE11, MMP9, LSM14A, KYAT1, LIF, MRPL19, MAGEC1, MAP3K12, LILRB3, MKI67, MMP1, LCK, LEP, KRT19, KIF5B, LTBR, KIT, MLPH, MAGEA1, MSMB, MAP4K2, M6PR, LIG3, MSH3, MME, MAGEA10, MNAT1, LAMA1, MNX1, MAP3K13, MERTK, LIFR, KRT15, KLRC2, LSM12, KLHL7, KRT7, KLRF1, KLRG1, MAP2K1, LAMB2, LAMC1, KRT5, LGR5, LRRN3, MFNG, MAGEA3, KIR2DL1, LAMA5, MAP3K8, MDM4, LEPR, LIG4, MEF2D, MAPK8, LUC7L2, KIR3DL2, MBNL1, LRP2, LRP5, LMNA, MPRIP, MAGEC2, KIF7, KLK2, KLC1, MAPK9, LY96, LILRB2, MELK, MAP3K1, MDC1, MEF2C, MAGEA6, MAGEA4, KIF2C, MLLT3, MED12, KIAA1549, MASP1, MLH1, MICA, LAT, LBP, KLF2, KLK3, LAMC2, LGALS4, MAPT, LILRB1, MDFIC, LILRA1, MAX, MMP3, MGST3, MBL2, KRT14, MAD2L2, ME2, KRT1, MRM2, SHTN1, MAP3K7, MSH2, LAIR1, MGMT, MEIS1, LAMC3, MS4A4A, LFNG, KIR2DS4, MAML2, MAPK1, LAMA4, LILRA4, MEFV, MKRN1, MLLT10, KLRC1, KRT6A, LGALS3, MIF, KIR3DS1, MGST2, MMP12, LRG1, LY9, KIR3DL1, MSR1, MCAT, MAPK11, MAPK10, KRT13, LCN2, MAD2L1, MS4A2, MARCO, MMRN2, LAMA2, LAMB4, MS4A1, MARCKS, KLRB1, MCM5, MIB1, LTBP1, LRP1, MSN, MAGEA12, MAD1L1, KLF4, MALT1, MET, MCM2, LDHA, MLANA, MCM4, MDM2, LAG3, MRC1, KIR2DL3, MASP2, MBNL3, KRT6B, MAGEB2, MMP2, MAVS, LY6K, KIF12, MFGE8, LZTFL1, KITLG, MAPK12, MRPS5, MORC3, MCM7, LTF, MAP2K3, MAFF, LAPTM5, LILRB4, MLEC, KREMEN1, LST1, LGALS9, MAP3K14

Column: PATH-270-507-s001.docx-4-MSRB2
Genes (265): MTMR14, NSD2, NPM1, MUC4, NKG7, PER2, MUC2, NEIL3, PGK1, PDE7A, NT5E, NCOA1, MUC1, PKMYT1, PIAS4, PARG, ASPNAT, NCOR1, PCP4, MYBL2, NUF2, OSM, MYO18A, MTF1, TENT4A, PHF6, NCR3, PDPK1, OFD1, PARP4, PLA2G1B, PBK, NDUFA6, NR4A3, PHF12, MZT1, NDUFA13, NF2, OAS1, PIK3R2, PCM1, NFASC, PBX3, OAZ1, PIAS1, PLA2G4E, NUPR1, OXR1, NR4A1, PASD1, NDUFA3, PHLDB3, NFATC2, MYRIP, NEFL, PLA2G5, NGFR, PEG3, PLA1A, NUP214, PDGFRB, PITX2, PGM2, NRG3, NID2, PKP3, NDUFB8, NDUFB4, PLA2G10, NFKB2, PDE9A, NDUFB7, MYO5A, PC, NCOA2, PDGFB, MXI1, NODAL, NLRC5, PIK3CA, PCDH7, NDUFB10, OLFML2B, PI15, ORC6, NRBF2, PLA2G4F, NECTIN4, OPN3, NTF3, NPM2, OLR1, NAT1, OAS2, PIK3CD, NAALAD2, NUMBL, NKX3-1, PBRM1, NECTIN1, PIM1, PAX5, NOG, NDUFS7, PIK3R5, OAT, NFATC1, PLA2G3, PDGFD, NRG2, NDUFA7, NOS1, NKD1, NFATC3, NRP1, MYH9, MUTYH, PANX3, PDCD1, NDUFB1, NSD1, PAK5, NOD2, NEIL1, NOL7, PDK1, NOS3, PIK3CB, P4HA2, PCNA, PIK3R3, PIK3CG, PHGDH, NCOR2, NQO1, P4HA1, NUBP1, NASP, NCF1, NTN3, NFIB, PAK1, NCF4, NFIL3, PAX3, MYCT1, MYD88, NUMB, PDE5A, NRAP, NUCLEOLIN, PAN3, NFKBIE, NDUFA12, PDZK1IP1, PAK4, PIK3R1, NOTCH2, PAWR, PDGFRA, PGR, PF4, NFKB1, NDUFS8, PIAS3, MTF2, NANOG, NTHL1, NFATC4, NCR1, NACC2, PKM, PARP12, PHC3, PDPN, NKX2-1, PBX1, OCIAD1, NLRP3, NOTCH4, NDC80, NDC1, PCK1, PAK2, P2RY13, NOX1, MX1, PCK2, PDCD1LG2, PGF, PHLDA2, PDGFA, NDUFB11, NRDE2, NRG1, PLA2G4A, PIGR, NTRK2, NSD3, NDUFA1, NOD1, PARP2, NUB1, NECTIN2, PIK3R4, NDUFA11, COXFA4L2, PAX8, NOTCH1, NFE2L2, NFAM1, PIAS2, PIM2, PHF10, MTRR, PDGFC, NOS1AP, NOS2, PCBP1, OAS3, MYCN, NPY1R, NUP107, PAK3, NR3C1, PAPSS1, PEBP1, PDLIM4, PFKFB3, NFKBIZ, MST1R, NTRK3, NDUFA2, PFKM, NCOA4, NOTCH3, NPTX2, NGF, NAB2, NRAS, PECAM1, MYB, NTRK1, PARP9, OASL, NOP16, NCAM1, NOL4, PGAP3, PLA2G4C, MYC, PLA2G2A, NCOA3, OTC, PCLAF, PAK6, NBN, NF1, MTOR, PIN1, NFKBIA, PGPEP1, OTOA, PALMD, PEAR1

Column: PATH-270-507-s001.docx-4-PLA2G6
Genes (265): RARA, PWWP2A, PRR5, PTGS2, PSMB5, PLCD3, RPS11, POLR2D, RAD18, PRG2, RRS1, PRKCD, PRM1, PPARD, RIMKLB, PRRX1, RPS6KA6, PSMD7, PPAT, RUNX1, PYGL, RAB7A, PMS2, RAC3, PPAN, RALGDS, RFC4, RRAS2, POLR1C, PSPH, POU2AF1, POF1B, PRKACA, PPARGC1B, PLAUR, RIPK3, POLR2A, PRKCB, PTGFRN, RPS4Y1, RIMKLA, RUNX3, PPARG, PPL, PTPRR, PRDM1, PPA1, RRAD, PML, PNKP, PRKACB, RGS17, RORA, PSMB7, POLR2J, PTPN7, ROPN1, RPS6KB2, RALA, RFC3, ROS1, PRDX5, PLEKHG6, PPP3R1, RPS14, RALBP1, PSMB3, RAD23B, PLK3, RBMS3, PRAME, POSTN, PPP4R3B, RSPH14, PRLR, PTCH2, POU2F2, ROCK1, POLR2H, PYCR1, PTPRZ1, PSAT1, PLK1, PTK7, RNF130, PPFIBP1, PRF1, RAC2, PRKDC, RAP1B, PTGDS, RBL2, PTCD2, PTPRE, RABGAP1L, PPP3CC, RASAL1, RAD51, RASGRF1, POLE2, POLR1B, RNF43, PRKAR1B, POLR1G, RRM2, PTGDR2, RIPK1, RNF8, PMCH, PTK2, RUNX1T1, PTPRCAP, PRMT8, QKI, RORC, PYCR3, RPL7A, PPP3CB, RASGEF1B, PRICKLE1, PTGER4, RAP1A, POLR3G, RPL23, REPS1, PPP2R2C, ROBO4, PRKAR2A, RASGRP2, PTN, PPP2R1A, REV3L, RASSF1, PLCB1, PTCH1, RICTOR, REL, RANBP2, RPL4, REN, PSMB8, PLCB4, PLCG1, RBP4, PUM1, PTTG1, PLCE1, PYCR2, RAD52, PROS1, PMAIP1, PRKAR1A, RCC1, PMEPA1, RPS6KB1, PRDX1, RSAD2, ROR2, PTPRC, POLK, RNF213, RAB3IL1, RIPK2, RGMB, RALB, RNLS, PLOD2, PNMA1, POLB, PPARGC1A, PRL, PRKX, RAF1, RET, RASGRP1, PTTG2, PTPN11, PLD2, PRKACG, PPIA, PRKCE, PTPN5, PSEN2, PRCC, RTN4RL1, RAC1, PLCG2, PLEKHA5, REG4, PSEN1, RXRA, PPP2CB, RASA4, PMEL, RUNX2, PROM1, PTPRD, PLAT, RPTOR, RPL3, RPS9, PRC1, PSMB9, PPP1R1B, RPS6, PYCARD, REV1, RAG1, RPLP0, RPS27A, PTPN6, PPBP, PRSS1, PPP3R2, PPP3CA, PRUNE1, PTEN, PNOC, POC1B, PTPRN2, RELN, RARB, RAD54L, POLD2, RAPGEF1, PURA, RELA, RAD50, RASGRF2, PSMB10, RBPMS, POLD1, PLAU, RBX1, RB1, PVR, PVRIG, RAD21, PPP2R3A, PRKAR2B, PRKCA, PTCRA, RIN1, PPP2R2B, PPP1R21, RASSF5, PSMC4, POLD4, RHOB, PSMB2, PRKAA2, PRDM6, PNPLA5, RHOA, PRKCG, PRKCQ, RAD51C, RBM45, RPS6KA5, PPHLN1, POU5F1, PLD1, PRPF38A, RPA3, RELB

Column: PATH-270-507-s001.docx-4-RXRB
Genes (263): ST6GAL1, SIGLEC5, SYCP1, SIGLEC1, TBK1, SIRPA, SMARCE1, SOST, SMARCC2, SPINK5, SMAP1, SF3A1, SENP1, SMARCD2, SLC5A8, SHC3, SERPINA1, SIL1, SHC2, STAT5B, SPIB, SLC12A7, TECR, SUV39H2, SHC1, SS18, SOS1, SERPINA3, SFTPC, SFTPB, STAT5A, SDC1, STAT6, SMO, TAP1, SOX11, SPI1, SAMSN1, STAT4, SERPINB5, SLC4A1AP, SRSF2, SF3A3, TCL1B, SPRY4, TCIM, SPA17, SND1, S100B, SEC22B, SP1, SNCA, SKP1, SLC26A4, SEC61G, SERINC5, SPACA3, TCF7L1, TCF7, TAPBPL, SRD5A2, TAX1BP1, SSX2, SPP1, SGK1, SPAG17, SOX4, SFRP1, STON1-GTF2A1L, SOS2, TAPBP, SOCS3, SCUBE2, SH2D1A, TACC1, STAT1, SLAMF1, TAF3, SMPD3, SERPINB3, SLC35F3, RYBP, SEPTIN14, STK11, SNAI1, TBC1D10B, SOD1, SMARCC1, SMC1B, SOX10, SSBP1, SPRY2, SIGLEC8, SLC4A7, TBC1D2, SSBP2, SGK2, SDHA, SLC4A4, STK17B, SLC3A2, SRR, SOX2, SEC31A, SUFU, SOD2, SPN, SCYL3, SPRED1, RXRG, SULT2A1, SLAMF6, SYT17, SFRP2, SRGN, SPRY1, SOCS2, TCF3, SLC3A1, SEPTIN10, TATDN1, SLAMF7, S100P, SNAI2, SPANXB1, SFN, STMN1, S100A12, SLC23A2, TBX21, SEMG1, S100A2, SHTN1, SEPTIN3, SLC39A6, SPINK1, TARP, SEMA6A, TBC1D1, SERINC3, SSX1, SYT12, SPRED2, SPINT1, SUMO1, SIRT4, ST7, TACC3, SFRP4, SIGIRR, SERPINE1, STING1, SLC16A1, STRN3, SMARCB1, SFXN1, SBNO2, SELENOK, SST, SELENBP1, SPECC1L, SMARCD1, SMARCD3, TACSTD2, SOX17, SLMAP, SMARCA4, SERINC1, STK4, SERPINH1, SHH, SMARCA2, SIRPB2, SMAD4, STK26, SLC5A5, SHC4, SSX4, TCL1A, SRP54, STK11IP, SPO11, SERPING1, SH2B2, SCGB2A2, SOX9, SKAP2, SMAD9, SAA1, SMC1A, SELE, SORBS1, S100A8, SULF1, TACC2, STARD3, TAL1, SORBS2, STMN2, SQSTM1, SELPLG, SEL1L3, SF3B1, SAMD9, SAP130, SMAD2, STAT3, TERF2, TAP2, SRC, TBXAS1, SHROOM3, SMAD5, SERINC2, SREBF1, SCP2, SLC7A5, SYK, SLC34A2, TBL1XR1, SLC45A3, SERPINB2, TBP, SPOP, STAG2, SLC16A2, TDO2, SETD2, SH2D1B, SIT1, S100A7, S100A4, SAMHD1, STC1, SETBP1, SELL, SLC2A1, TEAD2, SIN3A, TCF7L2, SLC25A1, STRN, SKP2, SMAD3, SMC3, SELP, SLC11A1, SH2B3, SLC43A2, STAT2, SLC6A13, TAB1, SDC4, TAGAP, SPOCK2, SIX1, SLC1A5, SLAMF8, SOCS1, SLC43A1, SLC35F2, S100A9, TANK

Column: PATH-270-507-s001.docx-4-TERT
Genes (263): TRIM21, TNFSF4, ZC3H14, TTK, TSC1, TP63, TRIM63, TPTE, TPSAB1, TFRC, TRIM29, TNFSF14, WNT11, TTR, TIRAP, TRIM27, XAGE1B, TLR4, TLR3, TNFSF13B, TNFSF12, UBE2C, TNFAIP8, TRAF2, TSC2, ZCCHC8, TPR, YTHDF2, TNFSF18, TPM4, TNC, TYMS, THRB, UST, UNC5D, ZNF34, TNFSF11, TIGIT, TICAM2, TNFRSF13C, ZBTB32, TNFRSF17, ZBTB16, USP9Y, TPM3, XRCC6, VTCN1, VSIR, TPM2, TH, TOX, ZC3H12A, TRIM33, TNFSF9, TRAF4, WEE1, TGFBR1, TPI1, VIM, TUSC3, WNK2, WNT10A, XRCC2, TMEM45B, WIF1, TNFRSF9, THBD, VCAM1, TMPRSS4, U2AF1, UPK1B, ZBTB46, UBC, ZNF703, TET2, UTY, ZKSCAN5, TNKS, WNT4, WNT5B, XIAP, WDR76, TSLP, TMUB2, TNFRSF18, TLE5, TXNIP, YWHAE, TXNRD3, ULBP2, TMEM106B, XXYLT1, TLK2, TNFRSF1A, VPS33B, WNT2B, WWC1, TSPAN7, TUBB, ZMYM4, WDCP, TM4SF4, TGFBR2, TMEM43, UQCR10, ZEB1, TPO, TICAM1, WT1, WNT2, TRAK1, XPA, TNR, TNF, TREM1, TMEM140, TMEM165, WNT6, ZSCAN30, TLR2, WNT9B, USP39, VCL, TOLLIP, UQCR11, TXNRD1, USP8, TNFRSF25, XRCC5, TMPRSS3, TTPA, TPM1, TYRP1, TLR9, TGFA, TNFRSF11A, TGFB3, TRAF1, TNFRSF10C, WNT16, TNFSF13, WAC, TRAT1, VSTM2A, THRA, TGFB2, TFDP1, TNFRSF6B, VEGFC, ZNF384, ZNF365, TNN, TSHR, WNT10B, TNFRSF10A, TPX2, TPD52L1, THBS1, UNG, WDR3, TRAF3, TRIM15, TNFRSF11B, TWIST1, TRIM24, ZNF143, THY1, TLR6, ZC3HAV1, TOP2A, UPK3A, TRAF6, TIAM1, TPSB2, TNFRSF12A, WNT3, VEGFB, TMEFF2, UBE2T, VEGFD, THBS4, USP10, TTC31, XRCC4, TYMP, WNT8B, TYROBP, TGFB1, VOPP1, TNFSF10, TNFRSF4, TNFAIP6, UBA7, TLR5, WNT7B, TXNRD2, TREM2, WNT3A, VCAN, TMEM163, TNFSF15, TXN2, TNFRSF10B, TNFRSF1B, ZBTB17, XCR1, WRN, ZEB2, WNT7A, ZMYM2, TXK, TWIST2, TP53, TSPAN8, TLR1, TFEB, WNT5A, TMPRSS2, THEM4, ZBTB20, TIE1, TFE3, ZNF346, TG, TNFRSF14, TNFAIP3, TXLNA, TRAF5, ZNF205, UQCRQ, TLCD2, TRAF7, ZAN, XCL2, TNFSF8, WIPF2, WIPF1, TLR8, TWF1, VEGFA, WNT1, TLE4, WNT8A, TP73, ZIC2, TLR7, TLR10, YRDC, TNFRSF13B, VHL, TNFRSF10D, TLX1, TFG, WNT9A, IFT70A, TYK2, TNFRSF19, TNFRSF8, XCL1, TRIM39, ZAP70, ZNF485, UBB
